Paper: PMC11019104
Source: Rummagene, which extracts columns of genes from supplementary tables. Genes are given as human symbols even where the study used another organism, and not in the table's order.

Column: main.nxml-Table_2-MCC
Genes (20): ARRB2, BLNK, BTK, CD14, CD28, CXCL10, CXCL8, CXCR4, DOCK2, FCER1G, FCGR1A, FCGR2A, FGR, HCK, ITGA4, ITGB2, LY96, LYN, TYROBP, VAV1

Column: main.nxml-Table_2-MNC
Genes (20): ARRB2, BLNK, BTK, CCL3, CD14, CD28, CXCL10, CXCL8, FCER1G, FCGR1A, FCGR2A, FGR, HCK, ITGA4, ITGB2, ITGB7, LY86, LY96, LYN, VAV1

Column: main.nxml-Table_2-Degree
Genes (20): ARRB2, BLNK, BTK, CD14, CD28, CXCL10, CXCL8, CXCR4, FCER1G, FCGR1A, FCGR2A, FGR, HCK, ITGA4, ITGB2, LY96, LYN, PTPRC, TYROBP, VAV1

Column: main.nxml-Table_2-Closeness
Genes (20): ARRB2, BLNK, BTK, CD28, CXCL8, CXCR4, DOCK2, FCER1G, FCGR1A, FCGR2A, FGR, HCK, ITGA4, ITGAX, ITGB2, ITGB7, LYN, PTPRC, TYROBP, VAV1

Column: main.nxml-Table_2-Radiality
Genes (20): ARRB2, BLNK, BTK, CD28, CXCL8, CXCR4, FCER1G, FCGR1A, FCGR2A, FGR, HCK, ITGA4, ITGAX, ITGB2, ITGB7, LYN, PLAUR, PTPRC, TYROBP, VAV1

Column: main.nxml-Table_2-Stress
Genes (20): ARRB2, CCL3, CD14, CD28, CXCL10, CXCL8, CXCR4, FCER1G, FCGR2A, FGR, FPR1, HCK, ITGA4, ITGB2, LYN, NCF2, PTPRC, S100A8, TYROBP, VAV1

Column: main.nxml-Table_2-EPC
Genes (20): ARRB2, BLNK, BTK, CD28, CXCL8, CXCR4, DOCK2, FCER1G, FCGR1A, FCGR2A, FGR, HCK, ITGA4, ITGAX, ITGB2, LYN, PTPRC, SLA, TYROBP, VAV1
